Source: Rummagene, which extracts columns of genes from supplementary tables. Genes are given as human symbols even where the study used another organism, and not in the table's order.

Genes (9): ACOT7 CDH1 CGREF1 EZH2 GGPS1 PSMD2 PTPRN2 SLC2A13 STOX2
Column: PCN-77-48-s006.xlsx-Sheet1-Supplementary_Table_2_Top_20_differentially_methylated_CpGs_between_non-POD_group_and_POD_group_post-surgery
Caption: and non‐POD controls, no CpG signals were identified at the genome‐wide significance level (Table **S2**)  Table S2. Top 20 differentially methylated CpGs between non‐POD group and POD group (post‐surgery)  Click here for additional data file

Genes (13): AHRR BAZ1A COL26A1 ERMN IFI16 KIF1C NXPE4 PRDM13 RNF122 SPIN1 TDRP TRIM71 TSHZ3
Column: PCN-77-48-s004.xlsx-Sheet1-Supplementary_Table_1_Top_20_differentially_methylated_CpGs_between_non-POD_group_and_POD_group_pre-surgery
Caption: were compared between POD and non‐POD patients, no genome‐wide significant signals were found (Table **S1**)  Table S1. Top 20 differentially methylated CpGs between non‐POD group and POD group (pre‐surgery)  Click here for additional data file

Genes (15): ABCB10 AOPEP ARMC1 CDKAL1 CLRN2 EIF4H ELK3 HERC1 IER3IP1 IGFALS MTIF2 SNTG2 TET3 ZDHHC16 ZNF536
Column: PCN-77-48-s003.xlsx-Sheet1-Supplementary_Table_3_Top_20_differentially_methylated_CpGs_from_comparison_between_pre-surgery_and_post-surgery
Caption: were discovered with the total cohort, POD cohort only, or non‐POD cohort only (Table **S3**)  Table S3. Top 20 differentially methylated CpGs from comparison between pre‐surgery and post‐surgery  Click here for additional data file

Genes (15): ARMC1 CDKAL1 DEAF1 EIF4H GOPC KCNB1 KLF10 MAP7 NXN NXPH4 RAP1GAP2 UNC119B VPS18 YWHAZ ZDHHC16
Column: PCN-77-48-s003.xlsx-Sheet1-Unnamed_6

Genes (8): ASB4 DUSP4 KLHL29 L3MBTL3 OTX1 PDIA6 TAF5 TRERF1
Column: PCN-77-48-s003.xlsx-Sheet1-Unnamed_12

Paper: PMC9812874
